Paper: PMC3170276
Gene lists read by software from the paper's tables and supplementary files (Rummagene). Names were converted to human gene symbols, whatever the organism studied; row order is not kept.

Column: 1559-0275-8-9.nxml--ADAM
Caption: shown to be involved in both proteolysis and cell adhesion [for review, see refs [**1**]  Potential functions of human ADAMs*Proteolytically inactiveADAM2ADAM7ADAM11ADAM18ADAM22ADAM23ADAM29Proteolytically active*ADAM8ADAM9ADAM10ADAM12ADAM15ADAM17ADAM19ADAM28ADAM33
Genes (16): ADAM15, ADAM10, ADAM33, ADAM11, ADAM7, ADAM23, ADAM19, ADAM9, ADAM29, ADAM17, ADAM8, ADAM28, ADAM12, ADAM18, ADAM2, ADAM22
